Paper: PMC13746648
Gene lists read by software from the paper's tables and supplementary files (Rummagene). Names were converted to human gene symbols, whatever the organism studied; row order is not kept.

Column: 12967_2026_8762_MOESM7_ESM.docx-1-Gene
Genes (17): LUC7L3, ENDOD1, SRSF7, MORC4, YAP1, PTGS2, TXLNG, NAB1, THOC7, PLCB1, COPB1, TP53BP1, HPGD, HDAC2, MYO1E, HNRNPH3, ENO1
